Gene lists read by software from the paper's tables and supplementary files (Rummagene). Names were converted to human gene symbols, whatever the organism studied; row order is not kept.

Genes (15): ACTA2, BAX, BCL2, CCN2, CCND1, FAP, FGF2, FN1, GREM1, HSP90AA1, HSP90AB1, PDGFRA, PDGFRB, TCF21, TP53
Column: main.nxml-Table_1-Name

Paper: PMC12275948
